Paper: PMC9577293
Source: Rummagene, which extracts columns of genes from supplementary tables. Genes are given as human symbols even where the study used another organism, and not in the table's order.

Column: fneur-13-971781.nxml--Unnamed_5
Caption: support the differential diagnosis among the different causes of ataxia (see Annex A in **Table 3**)  Annex A of the guideline. Main characteristics of the most frequent pediatric chronic ataxiasGenesFXNATMAPTXSETXTTPASACS>40
Genes (6): APTX, ATM, FXN, SACS, SETX, TTPA
